Gene lists read by software from the paper's tables and supplementary files (Rummagene). Names were converted to human gene symbols, whatever the organism studied; row order is not kept.

Genes (8): CDKN2A, GSTP1, PLAU, PTGS2, SFRP1, SNAI2, THBS1, TWIST1
Column: 13058_2015_622_MOESM5_ESM.pdf-0-Unnamed_1

Genes (5): CDKN2A, GSTP1, PLAU, SFRP1, THBS1
Column: 13058_2015_622_MOESM6_ESM.pdf-0-Unnamed_1

Paper: PMC4541745
